Paper: PMC4295763
Source: Rummagene, which extracts columns of genes from supplementary tables. Genes are given as human symbols even where the study used another organism, and not in the table's order.

Column: oncoscience-01-0014-s004.xls-Sheet1-Supplementary_Table_3_Primer_sequences_and_amplicon_sizes
Caption: also included in all reactions. Primer sequences and expected amplicon sizes are listed in **Supplementary Table 3**
Genes (6): MAGEA3, CT45A1, LEMD1, CT47A1, PLAC1, CT83

Column: oncoscience-01-0014-s004.xls-Sheet1-Unnamed_2
Caption: also included in all reactions. Primer sequences and expected amplicon sizes are listed in **Supplementary Table 3**
Genes (6): PLAC1, LEMD1, CT83, CT45A1, HORMAD1, MAGEA3

Column: oncoscience-01-0014-s002.xlsx-CTs-Unnamed_5
Caption: dataset [14] for the expression of 45 probesets corresponding to 42 testis-restricted CT genes (**Supplementary Table 1**)
Genes (40): SAGE1, MAGEC2, MAGEA10, DPPA2, SPANXA1, HORMAD1, CT45A1, FATE1, CT55, IMP3, TPTE, FTHL17, MAGEA6, CT47A11, MAGEA11, MAGEB1, MAGEA1, LUZP4, MAGEA12, LEMD1, CSAG2, CSAG1, MAGEC1, SSX2, MAGEB4, SPO11, MAGEA2B, MAGEA8, PASD1, CT45A5, CT83, SYCP1, CTAG1A, SSX3, MAGEB2, SSX4B, CAGE1, PLAC1, MAGEB3, NXF2
